Gene lists read by software from the paper's tables and supplementary files (Rummagene). Names were converted to human gene symbols, whatever the organism studied; row order is not kept.

Genes (30): LAMC2, FLNB, GADD45A, C5AR1, CAV2, COL11A1, FOSL1, INHBA, INSR, FN1, GTSE1, SERPINA1, CDKN2B, LAMA3, COL5A2, PLAUR, CCND1, COL1A1, WNT5A, THBS1, F5, ITGB5, SFRP2, SERPINE1, IGFBP3, THBS2, CD55, IBSP, AKT3, F3
Column: v1.xml-Table_2-gene

Paper: PMC4104680
